Paper: PMC11371357
Source: Rummagene, which extracts columns of genes from supplementary tables. Genes are given as human symbols even where the study used another organism, and not in the table's order.

Column: elife-92707-fig3-data1.xlsx-Fig_3F-Unnamed_0
Genes (6): BCAT2, BCKDHA, LDHA, LDHB, PCCA, SLC7A5

Column: elife-92707-fig4-data1.xlsx-Fig_4D-Unnamed_0; elife-92707-fig4-data1.xlsx-Fig_4D-Unnamed_19
Genes (8): BCAT2, BCKDHA, BCKDHB, LDHA, LDHB, PCCA, SIRT4, SLC7A5
